Source: Rummagene, which extracts columns of genes from supplementary tables. Genes are given as human symbols even where the study used another organism, and not in the table's order.

Genes (11): BCOR CEBPA DNMT3A EZH2 KIT NRAS PHF6 RUNX1 TET2 TP53 WT1
Column: fphar-08-00897.nxml--Gene
Caption: categories. The prevalence and prognostic impact from various studies are illustrated in Tables 1, **2**  Prognostic impact of mutated gene in AMLNPMIDNMT3AIDH1 and IDH2TET2FLT3-ITDFLT3-TKDNRASKITCEBPARUNX1ASXL1 and ASXL2BCORKMT2A/MLL-PTDEZH2SMC3, RAD21 and STAG2TP53WT1PHF6

Paper: PMC5725465
